Source: Rummagene, which extracts columns of genes from supplementary tables. Genes are given as human symbols even where the study used another organism, and not in the table's order.

Genes (14): PGAM1 VIM CALD1 HSPD1 ALB ACTB SOD1 ANXA2 VDAC2 LDHA ENO1 HSPA1B HSPA2 ATP5F1A
Column: fimmu-10-00381.nxml--Gene_name
Caption: control spots on each subarray. Descriptive statistics of the obtained data are shown in **Table 4**  Normalized fluorescence intensities (NFI) obtained by protein microarray analysisCALD1HSPD1ATP5A1VIMENO1VDAC2LDHA+BSOD1ANXA2PGAM1

Genes (9): HSPD1 SOD1 ATP5F1A ANXA2 ENO1 PGAM1 VIM VDAC2 CALD1
Column: fimmu-10-00381.nxml--Unnamed_0; Table_1.docx-0-Gene

Paper: PMC6417464
